Paper: PMC13568822
Gene lists read by software from the paper's tables and supplementary files (Rummagene). Names were converted to human gene symbols, whatever the organism studied; row order is not kept.

Column: v1.xml-Table_1-Gene_ID
Genes (13): ANGPTL4, ANXA3, APLN, DLL1, ENG, FGF1, FGF13, HBEGF, IGF2, SEMA4D, SFRP1, THBS1, VEGFC
